Paper: PMC6363229 (part 9 of 9)
Source: Rummagene, which extracts columns of genes from supplementary tables. Genes are given as human symbols even where the study used another organism, and not in the table's order.

Column: pone.0211773.s006.xlsx-Table_S6b-Unnamed_439
Genes (5): COMMD1, ENGASE, MAP3K1, NIPBL, PDIA4

Column: pone.0211773.s006.xlsx-Table_S6b-Unnamed_440
Genes (6): EXOSC4, FUS, HNRNPH3, INSL6, IRAK2, RPS29

Column: pone.0211773.s006.xlsx-Table_S6b-Unnamed_441
Genes (6): ARID5A, ENPP5, MPG, MSMB, RIC8A, WNT11

Column: pone.0211773.s006.xlsx-Table_S6b-Unnamed_442
Genes (6): DPY19L3, EPC2, HMGCR, RPS9, VPS28, ZNF148

Column: pone.0211773.s006.xlsx-Table_S6b-Unnamed_443
Genes (6): CHSY1, DCP1A, FEN1, KDM3B, NMI, NUP98

Column: pone.0211773.s006.xlsx-Table_S6b-Unnamed_444
Genes (6): CCL24, ERG, KBTBD2, NRAS, PPP1R3B, VPS28

Column: pone.0211773.s006.xlsx-Table_S6b-Unnamed_445
Genes (6): DCTPP1, DDT, ELF3, FUS, KANSL1L, THOP1

Column: pone.0211773.s006.xlsx-Table_S6b-Unnamed_446
Genes (6): ETV6, PGLS, PIK3R6, SIRT1, TBL3, ZNF614

Column: pone.0211773.s006.xlsx-Table_S6b-Unnamed_447
Genes (6): BDP1, NCEH1, NLE1, PPP1CA, PXN, TPPP3

Column: pone.0211773.s006.xlsx-Table_S6b-Unnamed_448
Genes (5): ATP11A, B3GNT5, CLIP1, NR4A3, SPSB3

Column: pone.0211773.s006.xlsx-Table_S6b-Unnamed_449
Genes (6): CCL16, CD2BP2, ISYNA1, SHROOM4, SLC39A11, ZNF292

Column: pone.0211773.s006.xlsx-Table_S6b-Unnamed_450
Genes (6): EML4, FBXO9, FHL2, MAP2K5, RHOH, SEC22B

Column: pone.0211773.s006.xlsx-Table_S6b-Unnamed_451
Genes (6): CD55, CLDN3, GYS1, PLEKHA3, PSMD12, QKI

Column: pone.0211773.s006.xlsx-Table_S6b-Unnamed_452
Genes (5): FEN1, LGALSL, MPV17L2, NUDCD3, RAB31

Column: pone.0211773.s006.xlsx-Table_S6b-Unnamed_454
Genes (6): BST1, CRTC3, FOS, IFNAR1, NCR1, SLC25A19

Column: pone.0211773.s006.xlsx-Table_S6b-Unnamed_455
Genes (6): BIRC2, ERO1A, KANSL1L, KIF5B, KPNA4, NXT2

Column: pone.0211773.s006.xlsx-Table_S6b-Unnamed_457
Genes (6): ABCA13, CD53, MAP2K5, NBR1, RNPC3, TAOK3

Column: pone.0211773.s006.xlsx-Table_S6b-Unnamed_458
Genes (5): ANP32B, MEF2D, NDEL1, QKI, SIK3

Column: pone.0211773.s006.xlsx-Table_S6b-Unnamed_459
Genes (6): ATP11C, BCLAF3, MT-ND4L, RPS28, S100A4, WLS

Column: pone.0211773.s006.xlsx-Table_S6b-Unnamed_460
Genes (5): FUS, MT-ATP8, PLEKHA2, SPTLC1, TRMT1L

Column: pone.0211773.s006.xlsx-Table_S6b-Unnamed_461
Genes (6): DCTN4, EDN1, MYBL2, PIK3R4, POLB, RAB7B

Column: pone.0211773.s006.xlsx-Table_S6b-Unnamed_462
Genes (6): ALCAM, ATP7A, CCDC22, EXOSC7, RAD21, VPS28

Column: pone.0211773.s006.xlsx-Table_S6b-Unnamed_463
Genes (5): ARID4B, COQ3, DCP1A, NAB1, RB1

Column: pone.0211773.s006.xlsx-Table_S6b-Unnamed_464
Genes (6): DCTPP1, HSPA13, MBNL1, RAB3GAP1, RXFP4, TARS1

Column: pone.0211773.s006.xlsx-Table_S6b-Unnamed_465
Genes (6): CHERP, ETV6, GOSR1, GPT, PPBP, VAC14

Column: pone.0211773.s006.xlsx-Table_S6b-Unnamed_466
Genes (6): CHML, CUL3, NR4A3, PAXBP1, PTEN, SNRPD2

Column: pone.0211773.s006.xlsx-Table_S6b-Unnamed_467
Genes (5): ATF3, ISYNA1, MYO5A, NAA10, PTPRC

Column: pone.0211773.s006.xlsx-Table_S6b-Unnamed_468
Genes (5): CDK5RAP3, LAT, NMUR2, UGCG, ZBP1

Column: pone.0211773.s006.xlsx-Table_S6b-Unnamed_469
Genes (6): ARSA, CLPX, KCND1, MVK, RAB5A, RHOH

Column: pone.0211773.s006.xlsx-Table_S6b-Unnamed_470
Genes (6): GFER, KAT2B, NUDCD3, POLB, RLF, TLE3

Column: pone.0211773.s006.xlsx-Table_S6b-Unnamed_471
Genes (6): ACTR3, CNOT4, GAS6, PARD3, RALGAPB, RBM22

Column: pone.0211773.s006.xlsx-Table_S6b-Unnamed_473
Genes (5): ARHGEF10, ATP5F1D, GPR65, PPP1R16B, TSPOAP1

Column: pone.0211773.s006.xlsx-Table_S6b-Unnamed_475
Genes (5): API5, CLTB, CLTC, ST14, UBA6

Column: pone.0211773.s006.xlsx-Table_S6b-Unnamed_476
Genes (5): P2RX6, PSTPIP2, RSF1, SYNJ1, UBE2D3

Column: pone.0211773.s006.xlsx-Table_S6b-Unnamed_477
Genes (5): ABCA13, CHML, CNOT2, PHF3, SWT1

Column: pone.0211773.s006.xlsx-Table_S6b-Unnamed_478
Genes (5): LAT, MVK, MYSM1, RILPL2, TSPYL1

Column: pone.0211773.s006.xlsx-Table_S6b-Unnamed_479
Genes (5): ADRB1, ANP32B, CLPX, CNOT6L, ETS2

Column: pone.0211773.s006.xlsx-Table_S6b-Unnamed_480
Genes (5): DCTPP1, EEFSEC, MED13L, MEF2A, RPS28

Column: pone.0211773.s006.xlsx-Table_S6b-Unnamed_481
Genes (5): FIP1L1, GABARAPL1, GNAI3, RB1, UAP1

Column: pone.0211773.s006.xlsx-Table_S6b-Unnamed_483
Genes (5): DPYD, NUSAP1, PJA2, SLC39A3, ZHX2

Column: pone.0211773.s006.xlsx-Table_S6b-Unnamed_484
Genes (5): AAK1, GPR84, GPT, NUP155, RCOR1

Column: pone.0211773.s006.xlsx-Table_S6b-Unnamed_486
Genes (5): CCL4, CDK7, PAXBP1, RASSF2, VARS1

Column: pone.0211773.s006.xlsx-Table_S6b-Unnamed_487
Genes (5): B3GALT4, IKZF1, NAA10, TUBA4A, ZFR

Column: pone.0211773.s006.xlsx-Table_S6b-Unnamed_489
Genes (5): CLIC1, CYP27A1, MAP4K4, MRPS26, NDUFA10

Column: pone.0211773.s006.xlsx-Table_S6b-Unnamed_490
Genes (5): DDRGK1, DHX9, ELOVL5, ING3, JUNB

Column: pone.0211773.s006.xlsx-Table_S6b-Unnamed_491
Genes (5): ATP6V1C1, MT-CO1, PPP1R15A, RNF19A, SLC16A6

Column: pone.0211773.s006.xlsx-Table_S6b-Unnamed_492
Genes (5): AVIL, MT-CO1, SMG1, SPIRE2, TCEA2

Column: pone.0211773.s006.xlsx-Table_S6b-Unnamed_493
Genes (5): ACADS, CNOT6L, MVK, PCBP1, SCRIB

Column: pone.0211773.s006.xlsx-Table_S6b-Unnamed_494
Genes (5): CCNT2, E2F3, ETS2, PSEN2, TOP1

Column: pone.0211773.s006.xlsx-Table_S6b-Unnamed_495
Genes (5): CDK5, GNAI3, HIF1A, IFRD2, TFCP2

Column: pone.0211773.s006.xlsx-Table_S6b-Unnamed_496
Genes (5): AOX1, CAPZA2, ROCK1, UBA6, ZNHIT1

Column: pone.0211773.s006.xlsx-Table_S6b-Unnamed_503
Genes (5): DYNLT1, MAP4K4, PPP4R2, S100A13, TNFSF9

Column: pone.0211773.s006.xlsx-Table_S6b-Unnamed_506
Genes (5): AFF4, ATP5MC1, KDM6B, STK10, TGM2

Column: pone.0211773.s006.xlsx-Table_S6b-Unnamed_507
Genes (5): CCL20, JMJD1C, JUNB, RAB21, SEMA3C

Column: pone.0211773.s006.xlsx-Table_S6b-Unnamed_509
Genes (5): IFI6, MT-CO2, NTMT1, SORL1, TBL3

Column: pone.0211773.s006.xlsx-Table_S6b-Unnamed_511
Genes (5): EIF4E, ELL, MT-CO1, PGP, PIK3CA

Column: pone.0211773.s006.xlsx-Table_S6b-Unnamed_513
Genes (5): ARHGEF6, ARID5A, CD48, H2AX, ZNF207

Column: pone.0211773.s006.xlsx-Table_S6b-Unnamed_514
Genes (5): BNIP3, CDK10, EIF4G2, FOLR2, PFDN6

Column: pone.0211773.s006.xlsx-Table_S6b-Unnamed_515
Genes (5): AQR, CYP4V2, PLB1, TOP1, ZNF148

Column: pone.0211773.s006.xlsx-Table_S6b-Unnamed_517
Genes (5): FGR, HIF1A, PIN1, PRXL2B, TK1

Column: pone.0211773.s006.xlsx-Table_S6b-Unnamed_518
Genes (5): AOX1, AZIN1, PRPF39, PTAFR, TSEN54

Column: pone.0211773.s006.xlsx-Table_S6b-Unnamed_519
Genes (5): DNASE2, NDUFB7, PRMT2, SLC30A7, VEGFA

Column: pone.0211773.s006.xlsx-Table_S6b-Unnamed_521
Genes (5): ACOT11, FUS, RAB5C, STX11, TPM2

Column: pone.0211773.s006.xlsx-Table_S6b-Unnamed_523
Genes (5): ATAD2B, BCAP31, DHX34, PPP2R2A, VEGFC

Column: pone.0211773.s006.xlsx-Table_S6b-Unnamed_524
Genes (5): BNIP3, CBLL1, HNRNPH2, IRAK4, PPP1R15A

Column: pone.0211773.s006.xlsx-Table_S6b-Unnamed_526
Genes (5): CNOT7, GSS, NOS2, PBX2, RASGEF1B

Column: pone.0211773.s006.xlsx-Table_S6b-Unnamed_527
Genes (5): DUSP1, POR, PPP4R2, TEC, TNF

Column: pone.0211773.s006.xlsx-Table_S6b-Unnamed_530
Genes (5): ATP9A, IREB2, PELI1, PPP1CB, RIOK3

Column: pone.0211773.s006.xlsx-Table_S6b-Unnamed_532
Genes (5): ARFGEF1, PSEN1, RGS18, SBNO1, SMAD4

Column: pone.0211773.s006.xlsx-Table_S6b-Unnamed_533
Genes (5): GNAQ, MED13, NTMT1, PPP1R14A, S100A14

Column: pone.0211773.s006.xlsx-Table_S6b-Unnamed_534
Genes (5): ITPA, NEK6, PAPOLG, TIMP1, TMEM33

Column: pone.0211773.s006.xlsx-Table_S6b-Unnamed_535
Genes (5): AQP9, CRELD1, RASGEF1B, SF1, TUBB2A

Column: pone.0211773.s006.xlsx-Table_S6b-Unnamed_536
Genes (5): DUSP6, LPCAT2, MACROH2A1, PGP, PPP1CB

Column: pone.0211773.s006.xlsx-Table_S6b-Unnamed_537
Genes (5): BIRC3, H2AX, MKNK1, RABGEF1, TBC1D10C

Column: pone.0211773.s006.xlsx-Table_S6b-Unnamed_539
Genes (5): AP2S1, ATP11A, MIA3, TBC1D2B, TBL1XR1

Column: pone.0211773.s006.xlsx-Table_S6b-Unnamed_540
Genes (5): CBL, FOS, PFDN6, PPP1CB, UBE2G2

Column: pone.0211773.s006.xlsx-Table_S6b-Unnamed_541
Genes (5): CSRP1, FUBP1, PIP5K1A, SESN2, SPSB3

Column: pone.0211773.s006.xlsx-Table_S6b-Unnamed_543
Genes (5): CDC73, ELL2, MYRFL, PPWD1, UBAP2L

Column: pone.0211773.s006.xlsx-Table_S6b-Unnamed_549
Genes (5): ENPP5, PRMT6, RABGEF1, RABIF, SUCO

Column: pone.0211773.s006.xlsx-Table_S6b-Unnamed_550
Genes (5): ATAD2B, H1-10, NINJ1, SBNO2, TBC1D2B

Column: pone.0211773.s006.xlsx-Table_S6b-Unnamed_552
Genes (5): CCL5, CHSY1, ELMO1, EXOSC4, SRPK2

Column: pone.0211773.s006.xlsx-Table_S6b-Unnamed_553
Genes (5): CAPN3, CD19, RAD21, RIC8A, TMEM176A

Column: pone.0211773.s006.xlsx-Table_S6b-Unnamed_554
Genes (5): ALOX5, EPC2, MBNL1, SLC20A1, UBR2

Column: pone.0211773.s006.xlsx-Table_S6b-Unnamed_556
Genes (5): BCLAF1, GTPBP2, KBTBD2, RABIF, RNPC3

Column: pone.0211773.s006.xlsx-Table_S6b-Unnamed_559
Genes (5): ACOT8, ATP11C, CCL16, MED13, RAP2C

Column: pone.0211773.s006.xlsx-Table_S6b-Unnamed_560
Genes (5): FBXO9, PAPOLG, PPP1CC, TPPP3, TRMT1L

Column: pone.0211773.s006.xlsx-Table_S6b-Unnamed_561
Genes (5): GYS1, MKNK1, RAB7B, SPSB3, ZBP1

Column: pone.0211773.s006.xlsx-Table_S6b-Unnamed_564
Genes (5): CMPK2, KDM4A, KYNU, PEAK1, RPS9

Column: pone.0211773.s006.xlsx-Table_S6b-Unnamed_566
Genes (5): CLDN3, ELF2, ERG, RBM22, VAC14

Column: pone.0211773.s005.xlsx-Table_S5-a-Unnamed_2
Caption: candidate genes (Fig 4). The details of string analysis are shown in supplementary file (**S5 Table**)  Protein-Protein interaction between top 20 differentially expressed major milk candidate genes at each lactation stage comparison in (a) Kashmiri and (b) Jersey cattle using STRING database.(XLSX)  Click here for additional data file
Genes (35): ABCA1, ACACA, ACSL1, ACSS1, ACSS2, BDH1, CSN1S1, CSN2, CSN3, DGAT1, ESR1, FABP3, FADS2, FASN, GPAM, INSIG1, LALBA, LPIN1, LPL, ME1, OSBP, OSBPL2, PAEP, PPARG, SCAP, SLC2A1, SLC2A4, SLC2A8, SPHK2, SPTLC1, SPTLC2, SREBF1, SREBF2, THRSP, UGCG

Column: pone.0211773.s005.xlsx-TableS5-b-Unnamed_2
Genes (35): ABCA1, ACACA, ACSL1, ACSS1, ACSS2, BDH1, CSN1S1, CSN2, CSN3, DGAT1, FABP3, FADS2, FASN, GPAM, INSIG1, KMO, LALBA, LPIN1, LPL, OSBP, OSBPL2, PAEP, PPARG, SCAP, SLC27A6, SLC2A1, SLC2A4, SLC2A8, SLC7A4, SPHK2, SPTLC1, SPTLC2, SREBF1, SREBF2, THRSP
